Paper: PMC10641944
Source: Rummagene, which extracts columns of genes from supplementary tables. Genes are given as human symbols even where the study used another organism, and not in the table's order.

Column: 10020_2023_750_MOESM1_ESM.docx-1-Gene
Caption: transferred onto a polyvinylidene difluoride (PVDF) membrane and incubated with primary antibodies (Supplemental Table **S1**)  Supplementary Material 1
Genes (5): CD163, CD68, GAPDH, IL10, IL6
